Paper: PMC5123444
Gene lists read by software from the paper's tables and supplementary files (Rummagene). Names were converted to human gene symbols, whatever the organism studied; row order is not kept.

Column: Table_4.XLSX-Sheet1-Supplementary_Table_4_Correlations_between_normalized_target_gene_expression_and_demographic_variables_in_the_human_SEZ
Caption: the relationship of demographic variables to target gene expression are presented in Supplementary Table **S4**  Click here for additional data file
Genes (9): AIF1, ASCL1, DCX, EGF, EGFR, FGF2, FGFR1, GFAP, VIM

Column: Table_2.XLSX-Sheet1-Unnamed_1
Caption: mRNA levels were measured by TaqMan Gene Expression Assays (Applied Biosystems, Supplementary Table **S2**)  Click here for additional data file
Genes (9): AIF1, ASCL1, DCX, EGFR, FGF2, FGFR1, TBP, UBC, VIM
